Paper: PMC12024789
Gene lists read by software from the paper's tables and supplementary files (Rummagene). Names were converted to human gene symbols, whatever the organism studied; row order is not kept.

Column: biology-14-00318.nxml-Table_1-Patient_Number
Genes (9): ATP5PF, F10, F11, F2, F3, F5, F7, F8, F9
